Paper: PMC8501027
Source: Rummagene, which extracts columns of genes from supplementary tables. Genes are given as human symbols even where the study used another organism, and not in the table's order.

Column: 41467_2021_26134_MOESM4_ESM.xlsx-Supplementary_Figure_9-Unnamed_4
Genes (22): ITGA5 GP9 CD8A CD9 CD40 CD86 CD81 PTPRC CD14 CD24 SELP PECAM1 CD63 MCAM CD44 CD2 CD4 CD69 CD19 NCAM1 CD209 ITGB1
